Source: Rummagene, which extracts columns of genes from supplementary tables. Genes are given as human symbols even where the study used another organism, and not in the table's order.

Genes (1072): AACS, AAMDC, ABCA5, ABCB8, ABHD18, ABI1, ABI2, ABL2, ACAA1, ACTN1, ACVR1B, ADAM15, ADAMTS13, ADARB1, ADAT1, ADCK5, ADCY1, ADCY6, ADGRL1, ADK, AFMID, AGAP3, AGAP6, AGR2, AGTRAP, AHCTF1, AHI1, AK2, AKR1E2, ALDH3A2, ALDH6A1, ALG11, ALG9, ALKBH3, AMACR, AMMECR1, AMN1, AMPD2, ANAPC11, ANAPC16, ANAPC7, ANK1, ANKHD1-EIF4EBP3, ANKRD17, ANKRD26, ANKRD28, ANKRD36B, ANKRD49, ANKS3, ANXA2, AOPEP, AP1AR, AP1G1, AP3S2, AP4B1, AP4M1, APBB2, APH1A, APH1B, API5, APPBP2, AREL1, ARFGAP2, ARHGAP1, ARHGEF10L, ARHGEF25, ARHGEF39, ARHGEF7, ARID2, ARID4A, ARID4B, ARL13B, ARL2, ARMC10, ARMC9, ARMCX5, ARNT, ARRB1, ARRB2, ASH2L, ATE1, ATF6, ATG10, ATG12, ATG3, ATG4B, ATL3, ATOSA, ATP11A, ATP13A2, ATP5MG, ATP6V1C2, ATP6V1H, ATP7B, ATXN1, ATXN2, ATXN2L, ATXN7L1, B3GALNT1, B3GALNT2, B4GALNT1, BACE2, BARD1, BAZ2A, BCAP29, BCAS3, BCAS4, BCL11B, BCL9L, BECN1, BICDL1, BLVRA, BMP1, BMPR1A, BOK, BPTF, BRAT1, BRD1, BRD8, BROX, BRSK2, BTBD3, BUD23, C10orf143, C16orf46, C19orf47, C1orf52, C22orf39, C2CD2L, C6orf136, C8orf58, CA12, CA4, CAB39L, CACNA1H, CACYBP, CAMLG, CAMSAP1, CANT1, CAP2, CAPN7, CAPRIN2, CARD8, CARS2, CBFA2T2, CBS, CBY1, CCAR1, CCDC125, CCDC14, CCDC159, CCDC163, CCDC57, CCDC92, CCZ1, CD44, CDC16, CDC25C, CDC42SE1, CDH26, CDK10, CDK4, CDK5, CDS1, CELF1, CEMIP2, CENPI, CENPT, CEP192, CEP350, CEP43, CEP63, CEP70, CEP76, CEP78, CERS4, CFAP119, CFAP206, CFAP44, CFAP68, CFDP1, CGGBP1, CGREF1, CHCHD4, CHD2, CHD3, CHN1, CHORDC1, CHTF8, CIBAR1, CKAP5, CLMB, CLN3, CLOCK, CLSPN, CLTA, CMC2, CNEP1R1, CNOT2, COA8, COBL, COG5, COP1, COPS3, COPS7A, COPZ1, COQ4, COQ5, CPAP, CPEB2, CPEB3, CPNE1, CPNE3, CPSF6, CRACDL, CRTC1, CSDE1, CSNK1D, CSPP1, CSRNP2, CTC1, CTIF, CTNND1, CTNND2, CUL7, CUTC, CUX1, CWF19L1, D2HGDH, DAB2IP, DAG1, DBF4B, DCAF11, DCAF16, DCBLD2, DCLRE1C, DDB2, DDHD2, DDR1, DECR1, DENND10, DENND1A, DENND4A, DGCR8, DGUOK, DHFR, DHRS1, DHRS12, DIAPH2, DMAC2L, DMC1, DMKN, DNAJC16, DNAJC7, DNM1, DNMT3B, DOC2A, DPAGT1, DPH5, DPM1, DPY19L4, DRAM1, DRC12, DRC4, DTNBP1, DTX2, DUS4L, DZANK1, DZIP3, ECT2, EED, EEF1D, EEF2K, EFR3B, EGFL7, EHBP1, EIF3E, EIF3G, EIF3M, EIF4G1, EIF4G3, ELMO2, ELMO3, ELMOD3, ELOVL2, ELP1, EMC1, EMID1, EML1, EML2, ENC1, ENDOV, ENKD1, ENOSF1, ENTPD5, ENTPD6, ENTR1, ENTREP3, EPN3, EPS8, ERAL1, ERFE, ERI2, ERMARD, ESCO1, EXD3, EXO5, EXOG, EXOSC1, EXOSC3, FAAH2, FAAP20, FAM111A, FAM131A, FAM185A, FAM193B, FAM222B, FAM47E-STBD1, FANCA, FANCE, FBF1, FBRSL1, FBXO28, FBXW11, FCHO2, FDPS, FDXR, FGD6, FGFR1, FHOD3, FIGNL1, FKBP7, FLNB, FLYWCH2, FMNL2, FNBP1, FOCAD, FUNDC1, FUT8, FUZ, FZD3, G3BP2, GAA, GABPB1, GALK2, GALNS, GAPVD1, GATAD2A, GBA1, GCAT, GDI2, GDPD5, GEMIN2, GFM1, GFUS, GIGYF2, GINS1, GIT2, GLB1, GLRA3, GLRX3, GLS, GLT8D1, GNAS, GOLGB1, GPC2, GPHN, GPR137, GPR153, GPSM2, GRAMD1A, GRB10, GSE1, GTSE1, GUSB, H2AZ2, HACE1, HAGHL, HAUS4, HAUS8, HCFC2, HDAC11, HDDC3, HEATR3, HELZ, HERC3, HERC6, HEXD, HEXIM2, HGSNAT, HMGCLL1, HMOX2, HNRNPD, HNRNPH1, HNRNPUL1, HOMER3, HPCAL1, HROB, HSCB, HSPH1, IAH1, IFT122, IFT80, IFTAP, IGHMBP2, IKBIP, IL13RA1, IL17RC, INCENP, INIP, INO80E, INPP5F, INPPL1, INTS10, INTS12, INTS14, INTS4, INTS6L, INVS, IRF3, IRF7, ISCU, ITCH, ITGA2B, ITGAE, ITGB1BP1, ITPA, ITPK1, ITSN1, IVNS1ABP, JARID2, KANK2, KANSL2, KARS1, KAT2B, KAT7, KATNIP, KCNN4, KCTD17, KCTD20, KDM8, KHK, KIAA0586, KIAA0753, KIAA1191, KIF13B, KIF16B, KIF24, KLHL2, KPTN, KRABD4, KRAS, KRIT1, KSR1, KXD1, KYAT3, LAMA5, LAMTOR2, LARGE2, LARP4, LDAF1, LGMN, LIG1, LIN37, LIN54, LLGL2, LMBR1, LMF2, LMLN, LOC102724159, LPGAT1, LPP, LRP8, LRRC8E, LTBP4, LYPD6B, LYPLA1, LYRM1, LZTFL1, MACC1, MAD1L1, MADD, MAGOHB, MAN2A2, MAN2B1, MAN2C1, MAP2, MAP3K8, MAP4K2, MAP4K4, MAP7D3, MAPDA, MAPK3, MAPK6, MAPK9, MAPKAPK5, MARK3, MASTL, MATCAP2, MBD1, MBD5, MBNL1, MBNL2, MCM3AP, MCM9, MDM2, MECOM, MED12L, MED17, MED20, MEF2A, METAP1, METTL21A, METTL22, METTL25B, METTL4, METTL6, MFGE8, MGRN1, MICOS10, MIER2, MITD1, MKI67, MKRN2, MLEC, MLH1, MLPH, MND1, MOB1B, MON1A, MORC2, MPHOSPH9, MPPE1, MPRIP, MRM3, MRNIP, MROH1, MRPL52, MRPL55, MRPS28, MSANTD2, MSTO1, MTA1, MTDH, MTERF2, MTFR2, MTIF3, MTMR12, MTMR14, MTMR2, MTMR6, MTO1, MTRR, MTSS1, MXD3, MYCBP2, MYNN, MYO5C, MYOF, MYSM1, N4BP1, NAA16, NAB1, NABP2, NAGLU, NAP1L1, NAPA, NARS2, NASP, NBDY, NBPF3, NBPF9, NCOA3, NCSTN, NDEL1, NDRG2, NDST1, NDUFAF2, NDUFAF6, NECAP2, NEDD4, NEIL3, NEK1, NEK11, NEO1, NFATC2IP, NFYB, NGLY1, NHP2, NKTR, NME1-NME2, NME4, NMRAL1, NOC4L, NPIPA1, NPIPA6, NPIPA9, NPNT, NQO1, NR2C1, NRCAM, NRIP1, NRSN2, NSA2, NSMCE2, NTAN1, NUDT17, NUDT22, NUMA1, NUP50, NUP58, NUP85, NUP88, NVL, OAZ1, OAZ3, OCLN, ODF2, OPA1, ORC1, ORC4, OSBPL2, OSBPL7, P4HA2, PAAF1, PABPC1L, PACSIN2, PAM, PAPOLG, PARD3, PARD3B, PARL, PARP16, PARPBP, PAXIP1, PCBP3, PCCA, PCDH7, PCK2, PCMTD1, PDE3B, PDE7A, PDHA1, PDIA5, PDIK1L, PDP1, PDPR, PDZK1, PEAK1, PFAS, PFDN5, PFKFB3, PFKL, PGAP2, PGGHG, PGPEP1, PHKA2, PHKG2, PHTF1, PICALM, PIDD1, PIGP, PIGT, PIGX, PKD1, PKIA, PKM, PKN3, PLGRKT, PMF1, PML, PMM2, PNPLA8, PNPO, POFUT2, POLE2, POLG, POLK, POLQ, POLR1B, POMT1, POMZP3, PPFIBP1, PPID, PPP1R12A, PPP1R12B, PPP4R3B, PPP6R3, PRC1, PRG4, PRKAB2, PRKAR1A, PRKAR2A, PRLR, PRMT2, PRMT7, PROSER1, PROSER3, PRP4K, PRPF40B, PRPF8, PRR7, PRRC2C, PRSS16, PRUNE1, PSMA4, PSMC5, PSMD6, PSME3IP1, PTK2, PTPDC1, PTPN18, PTRHD1, PUM1, PUM2, PXN, PXYLP1, R3HCC1L, R3HDM2, R3HDM4, RAB18, RAB28, RAB29, RABGAP1L, RACGAP1, RAD51AP1, RANBP17, RANBP3, RAPH1, RBM18, RBM25, RBM38, RBM41, RBM5, RBMXL1, RBX1, RC3H2, RCCD1, RCOR2, RDH13, RET, REV1, RFC2, RFX2, RFX3, RFXANK, RGL2, RGL3, RHBDD1, RHBDD2, RHOT2, RINT1, RIPOR3, RLN2, RNF121, RNF138, RNF146, RNF170, RNF2, RNF214, RNF38, RNF40, RNGTT, RO60, RPL17, RPLP0, RPP21, RPP38, RPRD2, RPS24, RPS6KC1, RPS6KL1, RPUSD1, RSRC2, RTF2, RUBCN, RUFY1, RUMY1, SAC3D1, SAMD11, SAMD4B, SAPCD2, SAT1, SAXO6, SBF2, SCAP, SCRIB, SCUBE2, SDF2, SDHAF2, SDSL, SEC16A, SEC22B, SECISBP2L, SELENBP1, SENP3, SEPTIN9, SFI1, SFXN2, SGCE, SH3BP1, SH3D19, SH3GLB2, SH3YL1, SHMT1, SHROOM1, SIDT1, SIPA1L1, SLC16A14, SLC16A6, SLC22A17, SLC25A14, SLC25A17, SLC25A26, SLC29A1, SLC2A13, SLC2A8, SLC30A6, SLC30A9, SLC35B3, SLC37A4, SLC38A2, SLC38A6, SLC39A11, SLC43A1, SLC52A2, SLC66A1, SLC66A3, SLC68A1, SLC9D1, SLCO4A1, SLMAP, SLX1B, SLX4IP, SMARCE1, SMN1, SMUG1, SNAP23, SNAPC3, SNRK, SNX11, SNX13, SNX16, SNX17, SNX19, SOS2, SPATA13, SPATS2, SPEF2, SPG7, SPIDR, SPIN1, SPINT2, SPNS2, SPOP, SPOPL, SRD5A3, SSH1, ST20-MTHFS, ST3GAL1, ST3GAL5, ST7L, ST8SIA6, STAG1, STARD5, STAT6, STAU2, STING1, STK16, STK25, STK40, STRADA, STRBP, STRN3, STRN4, STX16, STYXL1, SUGP2, SUN1, SUSD4, SYMPK, SYNE2, SYTL2, SYTL5, TACC2, TAF2, TANGO2, TARBP1, TARBP2, TARS2, TASOR, TASOR2, TAX1BP1, TBC1D31, TBC1D5, TBCD, TBCEL, TCEA2, TCF7L2, TCTN3, TEAD2, TENT2, TET2, TEX264, TFPI, TGDS, THAP3, THAP6, THRAP3, THRB, THTPA, TIA1, TIMM9, TIRAP, TKFC, TLK1, TLR5, TM2D1, TM7SF2, TMBIM6, TMC4, TMCC1, TMEM116, TMEM120A, TMEM126B, TMEM129, TMEM131L, TMEM141, TMEM143, TMEM167B, TMEM170A, TMEM184A, TMEM230, TMEM237, TMEM268, TMEM39B, TMEM50B, TMEM62, TMEM79, TMEM94, TMTC4, TMUB2, TNIP2, TNKS, TOGARAM1, TOP6BL, TOR1AIP2, TPM1, TRA2A, TRIM46, TRIP11, TRIQK, TRMU, TRNT1, TRPM7, TRPS1, TSC2, TSEN15, TSLIG1, TSNARE1, TSPAN5, TTC12, TTC23, TTC6, TTLL5, TUBD1, TXNDC16, TXNDC17, TXNL4A, U2AF1, U2SURP, UAP1L1, UBA3, UBA52, UBE2K, UBE2Q2, UBE3A, UBE3D, UBN1, UBOX5, UBR5, UBXN4, UEVLD, UHRF2, UIMC1, USP10, USP12, USP13, USP14, USP25, USP4, USP54, USP8, VAPB, VEZT, VKORC1, VPS13A, VPS13B, VPS28, VPS33B, VPS54, VRK1, VRK3, WASHC2C, WBP1, WDCP, WDR20, WDR45, WDR54, WNK1, XIAP, XPA, XPO6, XPR1, XTBD1, YIPF6, ZBTB33, ZC3H14, ZC3HC1, ZCCHC2, ZDHHC16, ZDHHC20, ZDHHC3, ZFP64, ZFYVE26, ZFYVE27, ZMIZ2, ZMYM1, ZMYM5, ZNF100, ZNF106, ZNF107, ZNF133, ZNF138, ZNF148, ZNF160, ZNF185, ZNF202, ZNF236, ZNF253, ZNF256, ZNF346, ZNF429, ZNF43, ZNF433, ZNF44, ZNF446, ZNF497, ZNF507, ZNF548, ZNF551, ZNF561, ZNF587B, ZNF664, ZNF688, ZNF695, ZNF708, ZNF772, ZNF800, ZNF821, ZNF83, ZNF839, ZNF846, ZNF85, ZNF875, ZNG1A, ZNG1F, ZNHIT1, ZSCAN21, ZSWIM7, ZYG11A, ZZEF1
Column: can-25-4971_table_s11_suppst11.xlsx-PSAT1-SE_MATS_JC-GeneID

Genes (1075): AACS, AAMDC, ABCA5, ABCB8, ABHD18, ABI1, ABI2, ABL2, ACAA1, ACTN1, ACVR1B, ADAM15, ADAMTS13, ADARB1, ADAT1, ADCK5, ADCY1, ADCY6, ADGRL1, ADK, AFMID, AGAP3, AGAP6, AGR2, AGTRAP, AHCTF1, AHI1, AK2, AKR1E2, ALDH3A2, ALDH6A1, ALG11, ALG9, ALKBH3, AMACR, AMMECR1, AMN1, AMPD2, ANAPC11, ANAPC16, ANAPC7, ANK1, ANKHD1-EIF4EBP3, ANKRD17, ANKRD26, ANKRD28, ANKRD36B, ANKRD49, ANKS3, ANXA2, AOPEP, AP1AR, AP1G1, AP3S2, AP4B1, AP4M1, APBB2, APH1A, APH1B, API5, APPBP2, AREL1, ARFGAP2, ARHGAP1, ARHGEF10L, ARHGEF25, ARHGEF39, ARHGEF7, ARID2, ARID4A, ARID4B, ARL13B, ARL2, ARMC10, ARMC9, ARMCX5, ARMCX5-GPRASP2, ARNT, ARRB1, ARRB2, ASH2L, ATE1, ATF6, ATG10, ATG12, ATG3, ATG4B, ATL3, ATOSA, ATP11A, ATP13A2, ATP5MG, ATP6V1C2, ATP6V1H, ATP7B, ATXN1, ATXN2, ATXN2L, ATXN7L1, B3GALNT1, B3GALNT2, B4GALNT1, BACE2, BARD1, BAZ2A, BCAP29, BCAS3, BCAS4, BCL11B, BCL9L, BECN1, BICDL1, BLVRA, BMP1, BMPR1A, BOK, BPTF, BRAT1, BRD1, BRD8, BROX, BRSK2, BTBD3, BUD23, C10orf143, C16orf46, C19orf47, C1orf52, C22orf39, C2CD2L, C6orf136, C8orf58, CA12, CA4, CAB39L, CACNA1H, CACYBP, CAMLG, CAMSAP1, CANT1, CAP2, CAPN7, CAPRIN2, CARD8, CARS2, CAST, CBFA2T2, CBS, CBY1, CCAR1, CCDC125, CCDC14, CCDC159, CCDC163, CCDC57, CCDC92, CCZ1, CD44, CDC16, CDC25C, CDC42SE1, CDH26, CDK10, CDK4, CDK5, CDS1, CELF1, CEMIP2, CENPI, CENPT, CEP192, CEP350, CEP43, CEP63, CEP70, CEP76, CEP78, CERS4, CFAP119, CFAP206, CFAP44, CFAP68, CFDP1, CGGBP1, CGREF1, CHCHD4, CHD2, CHD3, CHN1, CHORDC1, CHTF8, CIBAR1, CKAP5, CLMB, CLN3, CLOCK, CLSPN, CLTA, CMC2, CNEP1R1, CNOT2, COA8, COBL, COG5, COP1, COPS3, COPS7A, COPZ1, COQ4, COQ5, CPAP, CPEB2, CPEB3, CPNE1, CPNE3, CPSF6, CRACDL, CRTC1, CSDE1, CSNK1D, CSPP1, CSRNP2, CTC1, CTIF, CTNND1, CTNND2, CUL7, CUTC, CUX1, CWF19L1, D2HGDH, DAB2IP, DAG1, DBF4B, DCAF11, DCAF16, DCBLD2, DCLRE1C, DDB2, DDHD2, DDR1, DECR1, DENND10, DENND1A, DENND4A, DGCR8, DGUOK, DHFR, DHRS1, DHRS12, DIAPH2, DMAC2L, DMC1, DMKN, DNAJC16, DNAJC7, DNM1, DNMT3B, DOC2A, DPAGT1, DPH5, DPM1, DPY19L4, DRAM1, DRC12, DRC4, DTNBP1, DTX2, DUS4L, DZANK1, DZIP3, ECT2, EED, EEF1D, EEF2K, EFR3B, EGFL7, EHBP1, EIF3E, EIF3G, EIF3M, EIF4G1, EIF4G3, ELMO2, ELMO3, ELMOD3, ELOVL2, ELP1, EMC1, EMID1, EML1, EML2, ENC1, ENDOV, ENKD1, ENOSF1, ENTPD5, ENTPD6, ENTR1, ENTREP3, EPN3, EPS8, ERAL1, ERFE, ERI2, ERMARD, ESCO1, EXD3, EXO5, EXOG, EXOSC1, EXOSC3, FAAH2, FAAP20, FAM111A, FAM131A, FAM185A, FAM193B, FAM222B, FAM47E-STBD1, FANCA, FANCE, FBF1, FBRSL1, FBXO28, FBXW11, FCHO2, FDPS, FDXR, FGD6, FGFR1, FHOD3, FIGNL1, FKBP7, FLNB, FLYWCH2, FMNL2, FNBP1, FOCAD, FUNDC1, FUT8, FUZ, FZD3, G3BP2, GAA, GABPB1, GALK2, GALNS, GAPVD1, GATAD2A, GBA1, GCAT, GDI2, GDPD5, GEMIN2, GFM1, GFUS, GIGYF2, GINS1, GIT2, GLB1, GLRA3, GLRX3, GLS, GLT8D1, GNAS, GOLGB1, GPC2, GPHN, GPR137, GPR153, GPSM2, GRAMD1A, GRB10, GSE1, GTSE1, GUSB, H2AZ2, HACE1, HAGHL, HAUS4, HAUS8, HCFC2, HDAC11, HDDC3, HEATR3, HELZ, HERC3, HERC6, HEXD, HEXIM2, HGSNAT, HMGCLL1, HMOX2, HNRNPD, HNRNPH1, HNRNPUL1, HOMER3, HPCAL1, HROB, HSCB, HSPH1, IAH1, IFT122, IFT80, IFTAP, IGHMBP2, IKBIP, IL13RA1, IL17RC, INCENP, INIP, INO80E, INPP5F, INPPL1, INTS10, INTS12, INTS14, INTS4, INTS6L, INVS, IRF3, IRF7, ISCU, ITCH, ITGA2B, ITGAE, ITGB1BP1, ITPA, ITPK1, ITSN1, IVNS1ABP, JARID2, KANK2, KANSL2, KARS1, KAT2B, KAT7, KATNIP, KCNN4, KCTD17, KCTD20, KDM8, KHK, KIAA0586, KIAA0753, KIAA1191, KIF13B, KIF16B, KIF24, KLHL2, KPTN, KRABD4, KRAS, KRIT1, KSR1, KXD1, KYAT3, LAMA5, LAMTOR2, LARGE2, LARP4, LDAF1, LGMN, LIG1, LIN37, LIN54, LLGL2, LMBR1, LMF2, LMLN, LPGAT1, LPP, LRP8, LRRC8E, LTBP4, LYPD6B, LYPLA1, LYRM1, LZTFL1, MACC1, MAD1L1, MADD, MAGOHB, MAN2A2, MAN2B1, MAN2C1, MAP2, MAP3K8, MAP4K2, MAP4K4, MAP7D3, MAPDA, MAPK3, MAPK6, MAPK9, MAPKAPK5, MARK3, MASTL, MATCAP2, MBD1, MBD5, MBNL1, MBNL2, MCM3AP, MCM9, MDM2, MECOM, MED12L, MED17, MED20, MEF2A, METAP1, METTL21A, METTL22, METTL25B, METTL4, METTL6, MFGE8, MGRN1, MICOS10, MIER2, MITD1, MKI67, MKRN2, MLEC, MLH1, MLPH, MND1, MOB1B, MON1A, MORC2, MPHOSPH9, MPPE1, MPRIP, MRM3, MRNIP, MROH1, MRPL52, MRPL55, MRPS28, MSANTD2, MSTO1, MTA1, MTDH, MTERF2, MTFR2, MTIF3, MTMR12, MTMR14, MTMR2, MTMR6, MTO1, MTRR, MTSS1, MXD3, MYCBP2, MYNN, MYO5C, MYOF, MYSM1, N4BP1, NAA16, NAB1, NABP2, NAGLU, NAP1L1, NAPA, NARS2, NASP, NBDY, NBPF3, NBPF9, NCOA3, NCSTN, NDEL1, NDRG2, NDST1, NDUFAF2, NDUFAF6, NECAP2, NEDD4, NEIL3, NEK1, NEK11, NEO1, NFATC2IP, NFYB, NGLY1, NHP2, NKTR, NME1-NME2, NME4, NMRAL1, NOC4L, NPIPA1, NPNT, NQO1, NR2C1, NRCAM, NRIP1, NRSN2, NSA2, NSMCE2, NTAN1, NUDT17, NUDT22, NUMA1, NUP50, NUP58, NUP85, NUP88, NVL, OAZ1, OAZ3, OCLN, ODF2, OPA1, ORC1, ORC4, OSBPL2, OSBPL7, P4HA2, PAAF1, PABPC1L, PACSIN2, PAM, PAPOLG, PARD3, PARD3B, PARL, PARP16, PARPBP, PAXIP1, PCBP3, PCCA, PCDH7, PCK2, PCMTD1, PDE3B, PDE7A, PDHA1, PDIA5, PDIK1L, PDP1, PDPR, PDZK1, PEAK1, PFAS, PFDN5, PFKFB3, PFKL, PGAP2, PGGHG, PGPEP1, PHKA2, PHKG2, PHTF1, PICALM, PIDD1, PIGP, PIGT, PIGX, PKD1, PKIA, PKM, PKN3, PLGRKT, PMF1, PML, PMM2, PNPLA8, PNPO, POC1B, POFUT2, POLE2, POLG, POLK, POLQ, POLR1B, POLR2J3, POMT1, POMZP3, PPFIBP1, PPID, PPP1R12A, PPP1R12B, PPP4R3B, PPP6R3, PRC1, PRG4, PRKAB2, PRKAR1A, PRKAR2A, PRLR, PRMT2, PRMT7, PROSER1, PROSER3, PRP4K, PRPF40B, PRPF8, PRR7, PRRC2C, PRSS16, PRUNE1, PSMA4, PSMC5, PSMD6, PSME3IP1, PTK2, PTPDC1, PTPN18, PTRHD1, PUM1, PUM2, PXN, PXYLP1, R3HCC1L, R3HDM2, R3HDM4, RAB18, RAB28, RAB29, RABGAP1L, RACGAP1, RAD51AP1, RANBP17, RANBP3, RAPH1, RBM18, RBM25, RBM38, RBM41, RBM5, RBMXL1, RBX1, RC3H2, RCCD1, RCOR2, RDH13, RET, REV1, RFC2, RFX2, RFX3, RFXANK, RGL2, RGL3, RHBDD1, RHBDD2, RHOT2, RINT1, RIPOR3, RLN2, RNF121, RNF138, RNF146, RNF170, RNF2, RNF214, RNF38, RNF40, RNGTT, RO60, RPL17, RPLP0, RPP21, RPP38, RPRD2, RPS24, RPS6KC1, RPS6KL1, RPUSD1, RSRC2, RTF2, RUBCN, RUFY1, RUMY1, SAC3D1, SAMD11, SAMD4B, SAPCD2, SAT1, SAXO6, SBF2, SCAP, SCRIB, SCUBE2, SDF2, SDHAF2, SDS, SDSL, SEC16A, SEC22B, SECISBP2L, SELENBP1, SENP3, SEPTIN9, SFI1, SFXN2, SGCE, SH3BP1, SH3D19, SH3GLB2, SH3YL1, SHMT1, SHROOM1, SIDT1, SIPA1L1, SLC16A14, SLC16A6, SLC22A17, SLC25A14, SLC25A17, SLC25A26, SLC29A1, SLC2A13, SLC2A8, SLC30A6, SLC30A9, SLC35B3, SLC37A4, SLC38A2, SLC38A6, SLC39A11, SLC43A1, SLC52A2, SLC66A1, SLC66A3, SLC68A1, SLC9D1, SLCO4A1, SLMAP, SLX1B, SLX4IP, SMARCE1, SMN1, SMUG1, SNAP23, SNAPC3, SNRK, SNX11, SNX13, SNX16, SNX17, SNX19, SOS2, SPATA13, SPATS2, SPEF2, SPG7, SPIDR, SPIN1, SPINT2, SPNS2, SPOP, SPOPL, SRD5A3, SSH1, ST20-MTHFS, ST3GAL1, ST3GAL5, ST7L, ST8SIA6, STAG1, STARD5, STAT6, STAU2, STING1, STK16, STK25, STK40, STRADA, STRBP, STRN3, STRN4, STX16, STYXL1, SUGP2, SUN1, SUSD4, SYMPK, SYNE2, SYTL2, SYTL5, TACC2, TAF2, TANGO2, TARBP1, TARBP2, TARS2, TASOR, TASOR2, TAX1BP1, TBC1D31, TBC1D5, TBCD, TBCE, TBCEL, TCEA2, TCF7L2, TCTN3, TEAD2, TENT2, TET2, TEX264, TFPI, TGDS, THAP3, THAP6, THRAP3, THRB, THTPA, TIA1, TIMM9, TIRAP, TKFC, TLK1, TLR5, TM2D1, TM7SF2, TMBIM6, TMC4, TMCC1, TMEM116, TMEM120A, TMEM126B, TMEM129, TMEM131L, TMEM141, TMEM143, TMEM167B, TMEM170A, TMEM184A, TMEM230, TMEM237, TMEM268, TMEM39B, TMEM50B, TMEM62, TMEM79, TMEM94, TMTC4, TMUB2, TNIP2, TNKS, TOGARAM1, TOP6BL, TOR1AIP2, TPM1, TRA2A, TRIM46, TRIP11, TRIQK, TRMU, TRNT1, TRPM7, TRPS1, TSC2, TSEN15, TSLIG1, TSNARE1, TSPAN5, TTC12, TTC23, TTC6, TTLL5, TUBD1, TXNDC16, TXNDC17, TXNL4A, U2AF1, U2SURP, UAP1L1, UBA3, UBA52, UBE2K, UBE2Q2, UBE3A, UBE3D, UBN1, UBOX5, UBR5, UBXN4, UEVLD, UHRF2, UIMC1, USP10, USP12, USP13, USP14, USP25, USP4, USP54, USP8, VAPB, VEZT, VKORC1, VPS13A, VPS13B, VPS28, VPS33B, VPS54, VRK1, VRK3, WASHC2C, WBP1, WDCP, WDR20, WDR45, WDR54, WNK1, XIAP, XPA, XPO6, XPR1, XTBD1, YIPF6, ZBTB33, ZC3H14, ZC3HC1, ZCCHC2, ZDHHC16, ZDHHC20, ZDHHC3, ZFP64, ZFYVE26, ZFYVE27, ZMIZ2, ZMYM1, ZMYM5, ZNF100, ZNF106, ZNF107, ZNF133, ZNF138, ZNF148, ZNF160, ZNF185, ZNF202, ZNF236, ZNF253, ZNF256, ZNF346, ZNF429, ZNF43, ZNF433, ZNF44, ZNF446, ZNF497, ZNF507, ZNF548, ZNF551, ZNF561, ZNF587B, ZNF664, ZNF688, ZNF695, ZNF708, ZNF772, ZNF800, ZNF821, ZNF83, ZNF839, ZNF846, ZNF85, ZNF875, ZNG1A, ZNG1F, ZNHIT1, ZSCAN21, ZSWIM7, ZYG11A, ZZEF1
Column: can-25-4971_table_s11_suppst11.xlsx-PSAT1-SE_MATS_JC-geneSymbol

Genes (146): ADAM15, ADGRG1, AGFG1, AGPAT3, ALOX12, ANAPC15, ANKRD11, ATP10D, ATXN2L, BCS1L, C17orf75, C1S, CASP4, CASP8, CCDC24, CDC27, CEACAM19, CEP57L1, CEP70, CLK1, CLK4, CLSPN, COQ9, COX18, DCAF11, DCUN1D2, DDIT3, DDX11, DDX39B, DDX41, DDX42, DTNBP1, EIF2AK2, EIF2B4, EMC9, EMSY, EPB41, EPN2, ERGIC3, FAM81A, FN1, FUZ, GCAT, GCDH, GEN1, GPHRA, GUK1, HAX1, HERC4, HROB, IKBKB, IL17RE, IRF3, ISOC2, ITFG2, ITPK1, JMJD7-PLA2G4B, LAMB1, LHX2, MAP4K2, MARK1, MASTL, MEF2C, METTL22, METTL26, MGAT4B, MIB2, MORF4L2, MSL3, MTFR1L, NAA15, NABP1, NEMF, NEURL4, NPHP4, NR4A2, NR6A1, NTHL1, NUP62, OBSCN, PARP2, PAX3, PDIA5, PDLIM7, PHGDH, PIGT, PIH1D1, PLK4, POLD1, POLK, PPP1R12A, PRAME, PRIMPOL, PRR13, PTBP1, RACK1, RAVER2, RBM8A, REPS2, RFC2, RFXANK, RIPOR1, RITA1, RNF32, RPL15, RPLP0, RPS6KA4, RXRB, SCAI, SETD6, SHMT2, SLC16A5, SLC2A11, SLTM, SMYD5, SNX5, ST6GALNAC6, TAF1C, TBC1D31, TCF3, TCTN1, TGFBR1, TICRR, TIMM17B, TM7SF2, TMEM116, TNFRSF25, TNK2, TOP3B, TRAF4, TRIM8, TRMT10B, TTC31, TXNRD2, USF2, USP48, VAC14, WDR45, WSB1, ZC3H11A, ZNF250, ZNF346, ZNF446, ZNF780A, ZSCAN32, ZWINT
Column: can-25-4971_table_s12_suppst12.xlsx-H1806NT-A3SS_MATS_JC-GeneID; can-25-4971_table_s12_suppst12.xlsx-H1806NT-A3SS_MATS_JC-geneSymbol

Genes (149): ACTR6, ADARB1, ANKHD1-EIF4EBP3, ANXA1, ANXA2, AOC2, AP1G2, APBA2, APRT, APTX, ATAT1, ATG2A, ATXN2L, AURKA, AURKB, B4GALT4, BCS1L, BLVRB, BMP4, BUD23, CABIN1, CALD1, CARD8, CCDC120, CCDC14, CENATAC, CERS5, CES2, CLCN5, CLN3, CLN6, CLPTM1L, CLTCL1, COL16A1, CSAD, CYB5R5, DAG1, DCAF11, DDX47, DDX51, DPH2, DUS1L, ECT2, EEF1D, ENTPD5, ERI2, ESAM, EWSR1, FANCI, FBXL2, FKBP10, FOXN3, FXYD5, GET1, GNAS, GON4L, HDHD2, HNRNPH1, HP1BP3, HSF1, IL4I1, IMP4, INPP4A, INTS11, INTS14, IQCJ-SCHIP1, KANSL2, KCNN4, LAT2, LZTR1, MAGEA10, MGAT4B, MIER1, MMS19, MRPL52, MTRR, NABP1, NCAPG, NDRG2, NGLY1, NLE1, NMRAL1, NOP56, NPEPPS, NPIPA9, NUCB2, NUDT12, OGFOD2, PACRGL, PARL, PARP6, PCBP4, PDCD6, PHPT1, PIDD1, PIGA, PIGG, PILRB, PLOD3, PNPT1, POMT1, PRP4K, PSMA4, PTGES2, PTGS1, RACK1, RAD51AP1, RBBP5, RBM3, RELL2, RFC5, RNF146, ROBO3, RPS6KL1, RPUSD1, SIGMAR1, SLC39A13, SMARCA1, STARD3, STARD4, STK11IP, TADA2A, TAFAZZIN, TANGO2, TAX1BP1, TBCD, TCEAL1, TDP1, THAP9, TIRAP, TLE3, TMC8, TMEM208, TMEM9, TMF1, TOP3A, TOP6BL, TPM1, TRPM7, TTC31, UBE2J2, UBE2T, UFM1, WDR83, ZC3H8, ZNF202, ZNF664, ZNF695, ZSCAN26
Column: can-25-4971_table_s12_suppst12.xlsx-H1806NT-A5SS_MATS_JC-GeneID

Genes (147): ACTR6, ADARB1, ANKHD1-EIF4EBP3, ANXA1, ANXA2, AOC2, AP1G2, APBA2, APRT, APTX, ATAT1, ATG2A, ATXN2L, AURKA, AURKB, B4GALT4, BCS1L, BLVRB, BMP4, BUD23, CABIN1, CALD1, CARD8, CCDC120, CCDC14, CENATAC, CERS5, CES2, CLCN5, CLN3, CLN6, CLPTM1L, CLTCL1, COL16A1, CSAD, CYB5R5, DAG1, DCAF11, DDX47, DDX51, DPH2, DUS1L, ECT2, EEF1D, ENTPD5, ERI2, ESAM, EWSR1, FANCI, FBXL2, FKBP10, FOXN3, FXYD5, GET1, GNAS, GON4L, HDHD2, HNRNPH1, HP1BP3, HSF1, IL4I1, IMP4, INPP4A, INTS11, INTS14, IQCJ-SCHIP1, KANSL2, KCNN4, LAT2, LZTR1, MAGEA10, MGAT4B, MIER1, MMS19, MRPL52, MTRR, NABP1, NCAPG, NDRG2, NGLY1, NLE1, NMRAL1, NOP56, NPEPPS, NUCB2, NUDT12, OGFOD2, PACRGL, PARL, PARP6, PCBP4, PDCD6, PHPT1, PIDD1, PIGA, PIGG, PILRB, PLOD3, PNPT1, POMT1, PRP4K, PSMA4, PTGES2, PTGS1, RACK1, RAD51AP1, RBBP5, RBM3, RELL2, RFC5, RNF146, ROBO3, RPS6KL1, RPUSD1, SIGMAR1, SLC39A13, SMARCA1, STARD3, STARD4, STK11IP, TADA2A, TANGO2, TAX1BP1, TBCD, TCEAL1, TDP1, THAP9, TIRAP, TLE3, TMC8, TMEM208, TMEM9, TMF1, TOP3A, TOP6BL, TPM1, TRPM7, TTC31, UBE2J2, UBE2T, UFM1, WDR83, ZC3H8, ZNF202, ZNF664, ZNF695, ZSCAN26
Column: can-25-4971_table_s12_suppst12.xlsx-H1806NT-A5SS_MATS_JC-geneSymbol

Genes (69): ACTN4, ALKBH6, ANAPC10, ANXA8, ASCC2, B4GALT4, BRD9, CAPN2, CASP10, CASP8, CCDC91, CD44, CDKL2, CENPO, CEP290, CLHC1, CROCC, CYRIB, DARS2, DMKN, DNAJC21, DOCK6, DTNB, EPG5, FAM120B, FDPS, FRMD8, FUNDC1, GYS1, HSPBAP1, IBTK, KCTD20, KIF27, KLHL8, LETMD1, LIAS, LUC7L3, MANBA, MAPK9, NAPB, NBPF26, PCMT1, PLAC8, PRDM8, RAD54L, RALGPS1, RAP1GAP, RRM2B, SLC16A5, SLC25A33, SLC35B3, SLC35D4, SPAG4, SS18L1, SZT2, TCF7L2, TMEM39A, TXNRD1, UBAP1, UBE2Q2, USP28, VEZT, WASF1, WDR12, YAF2, ZGRF1, ZNF346, ZNF621, ZWINT
Column: can-25-4971_table_s12_suppst12.xlsx-H1806NT-MXE_MATS_JC-GeneID; can-25-4971_table_s12_suppst12.xlsx-H1806NT-MXE_MATS_JC-geneSymbol

Genes (193): ABCA7, ABCD4, ABHD14A-ACY1, ADARB1, AMT, ANAPC5, ANKRD13D, AP1G2, AQP3, ARGLU1, ARHGAP32, ARHGEF4, ARHGEF40, ARSA, ATG16L1, ATG16L2, ATXN2L, AUP1, BAX, BCL3, BCS1L, BMAL1, BRMS1, C12orf56, C1orf35, C2CD2L, CCDC24, CCDC88B, CCDC9B, CDK20, CELSR2, CIRBP, CLCN2, CLIC3, CLN3, COCH, COL1A1, COPS6, CREBZF, CTDNEP1, DALRD3, DCXR, DDIT3, DDX11, DDX17, DDX39B, DDX41, DDX51, DEF8, DGKA, DNASE1, EEF1D, EIF2B5, ELMOD3, ELP5, ERCC3, FAM135A, FBRSL1, FIBP, FRMD5, FYCO1, GBA1, GBGT1, GET1, GMPR2, GTF2H2, HAGHL, HAX1, HELZ2, HMBS, HMGA1, HNRNPM, IDH3B, IFI16, IGSF9, IMP4, ING4, INTS8, ITGB1BP1, KCNN4, KIAA1217, KLHDC4, LYPLA2, MAGEA10, MAGED1, MAMDC4, MAU2, MICU2, MIF4GD, MIIP, MLKL, MTHFR, NAGS, NBEAL2, NCAPH2, NECAB3, NELFCD, NEMF, NICN1, NPC1, NPEPPS, NPRL2, NR1H3, NSD1, NSUN5, NUBP2, NUP62, OGFOD2, OGT, OSCAR, P3H3, PAX6, PCBP2, PCBP4, PCK2, PCNX2, PDCD2L, PELP1, PHF1, PIAS3, PNKP, PPIE, PRPF40B, PRRC2A, PSMD4, PTBP1, PTCD3, QTRT1, RBM25, RCCD1, RHOT2, RIPOR1, RNF167, RPS17, RUVBL2, SAFB, SCART1, SCRIB, SEMA3B, SEPTIN7, SERAC1, SETD6, SFT2D1, SHMT2, SIGMAR1, SLC12A4, SLC75A1, SMOX, SPAG4, SPAG5, SPATA20, SRRM1, SRSF7, ST3GAL1, STARD3, STAT5B, STRADA, SYMPK, SYNE3, TBC1D20, TBK1, TCF3, TDG, TECR, TFR2, THOC1, TMC8, TMEM208, TMEM259, TMEM80, TMEM94, TMUB2, TRABD, TRMU, TROAP, TSEN2, TUBB6, UBXN1, UBXN6, UCKL1, UNC45A, VDAC2, WDR45, XAB2, XBP1, YBX3, YIF1A, ZC3H11A, ZMYM5, ZNF181, ZNF232, ZNF789, ZWINT
Column: can-25-4971_table_s12_suppst12.xlsx-H1806NT-RI_MATS_JC-GeneID

Genes (195): ABCA7, ABCD4, ABHD14A-ACY1, ADARB1, AMT, ANAPC5, ANKRD13D, AP1G2, AQP3, ARGLU1, ARHGAP32, ARHGEF4, ARHGEF40, ARSA, ATG16L1, ATG16L2, ATXN2L, AUP1, BAX, BCL3, BCS1L, BMAL1, BRMS1, C12orf56, C1orf35, C2CD2L, CCDC24, CCDC88B, CCDC9B, CDK20, CELSR2, CIRBP, CLCN2, CLIC3, CLN3, COCH, COL1A1, COPS6, CREBZF, CTDNEP1, DALRD3, DCXR, DDIT3, DDX11, DDX17, DDX39B, DDX41, DDX51, DEF8, DGKA, DNASE1, EEF1D, EIF2B5, ELMOD3, ELP5, ERCC3, FAM135A, FBRSL1, FIBP, FRMD5, FYCO1, GBA1, GBGT1, GET1, GMPR2, GTF2H2, HAGHL, HAX1, HELZ2, HMBS, HMGA1, HNRNPM, IDH3B, IFI16, IGSF9, IMP4, ING4, INTS8, ITGB1BP1, KCNN4, KIAA1217, KLHDC4, LYPLA2, MAGEA10, MAGED1, MAMDC4, MAU2, MICU2, MIF4GD, MIIP, MLKL, MTHFR, NAGS, NBEAL2, NCAPH2, NECAB3, NELFCD, NEMF, NICN1, NPC1, NPEPPS, NPRL2, NR1H3, NSD1, NSUN5, NUBP2, NUP62, OGFOD2, OGT, OSCAR, P3H3, PAK6, PAX6, PAXX, PCBP2, PCBP4, PCK2, PCNX2, PDCD2L, PELP1, PHF1, PIAS3, PNKP, PPIE, PRPF40B, PRRC2A, PSMD4, PTBP1, PTCD3, QTRT1, RBM25, RCCD1, RHOT2, RIPOR1, RNF167, RPS17, RUVBL2, SAFB, SCART1, SCRIB, SEMA3B, SEPTIN7, SERAC1, SETD6, SFT2D1, SHMT2, SIGMAR1, SLC12A4, SLC75A1, SMOX, SPAG4, SPAG5, SPATA20, SRRM1, SRSF7, ST3GAL1, STARD3, STAT5B, STRADA, SYMPK, SYNE3, TBC1D20, TBK1, TCF3, TDG, TECR, TFR2, THOC1, TMC8, TMEM208, TMEM259, TMEM80, TMEM94, TMUB2, TRABD, TRMU, TROAP, TSEN2, TUBB6, UBXN1, UBXN6, UCKL1, UNC45A, VDAC2, WDR45, XAB2, XBP1, YBX3, YIF1A, ZC3H11A, ZMYM5, ZNF181, ZNF232, ZNF789, ZWINT
Column: can-25-4971_table_s12_suppst12.xlsx-H1806NT-RI_MATS_JC-geneSymbol

Paper: PMC13669733 (part 7 of 16)
